Paper: PMC4354993
Source: Rummagene, which extracts columns of genes from supplementary tables. Genes are given as human symbols even where the study used another organism, and not in the table's order.

Column: 13059_2015_580_MOESM4_ESM.xls-Markers_20-Gene
Genes (226): AASS, ABL2, ACSL3, ADAM19, ADAMTS9, ADD3, ADGRL3, AKAP8L, ANXA2, ARL3, ARPC1B, ARPC2, ASCC1, ATP1B2, ATP5MC1, ATP5MJ, ATP5PB, BACH1, BLM, BPTF, C1D, CALM2, CASK, CAST, CBX1, CCND2, CD46, CDH2, CDK6, CDKL3, CEP170, CEP63, CFAP20, CHD7, CHI3L1, CHN1, CLASP2, CLIC1, CNOT6, COG2, COL1A2, COLGALT1, COX4I1, CRBN, CREB5, CRMP1, CRYZL1, CSNK1E, CTSB, CTSC, DAG1, DCBLD2, DCX, DENND2A, DLC1, DNAJC8, DNM3, DPH5, DPYD, DTL, EAPP, EGFR, EIF3G, ELOVL2, ENAH, EPS15, FAM110B, FBXL5, FCHSD2, FIS1, FN1, FNDC3B, FZD3, GABARAPL2, GARRE1, GLG1, GPATCH1, GPX1, GRB10, GRN, GSTA4, GSTM3, GUK1, GUSB, HDAC2, HIP1, HIPK2, HMG20A, HMGB3, ICAM1, IQGAP1, ITGA5, ITGA7, ITGB1, ITGB8, JAG1, JPT1, KLF12, LAMB1, LAMB2, LHFPL6, LIMS1, LMAN1, LMO3, LRP6, LRRFIP1, LTAP1, LYRM1, MAP3K1, MARCKS, MDH1, MEGF8, MEOX2, MFSD1, MGST3, MLC1, MLLT11, MMP16, MRPL49, MVP, MYBPC1, MYH9, NCAM1, NCAPD2, NDUFAB1, NDUFB1, NDUFB3, NDUFS3, NEDD8, NES, NRP1, NRP2, NSD2, NSL1, P2RX7, P4HB, PBRM1, PCDH17, PCOLCE, PCSK5, PDE6D, PDGFA, PEX11B, PEX19, PFN2, PHC1, PLCG1, POFUT1, PREPL, PROS1, PRPF31, PTN, PTPN14, PTPRA, RAB11FIP1, RAB4B, RAF1, RAP1GDS1, RBPJ, RIDA, RUFY3, S100A11, SAMD4A, SARS2, SC5D, SCN3A, SELENOP, SELENOW, SEMA6A, SEMA6D, SERPINA1, SERPINE1, SH3BGRL3, SHC1, SIPA1L1, SIRT2, SNX11, SOX11, SOX4, SOX5, SOX9, SPAG5, SPRY2, SRP9, SRPX2, STAU1, TBC1D8B, TCEAL1, TEX10, TGIF2, TGOLN2, THBS1, TIMP1, TMCC1, TMEM131, TOP2A, TPP2, TREM1, TRIB2, TSNAX, TTC1, TUT7, UAP1, UNC45A, UNC50, USP33, VCPIP1, VPS16, XRCC1, YPEL5, ZNF136, ZNF148, ZNF211, ZNF227, ZNF264, ZNF286A, ZNF302, ZNF419, ZNF426, ZNF45, ZNF471, ZNF549, ZNF671, ZNF8, ZNHIT3, ZYX

Column: 13059_2015_580_MOESM4_ESM.xls-Markers_110-Gene
Genes (1247): A2M, AAAS, AASS, AATF, ABCA1, ABCC3, ABL2, ACACA, ACOT9, ACP6, ACSBG1, ACSL3, ACSL4, ACSL6, ACTA2, ACTN1, ACTR10, ACTR1A, ACTR2, ACTR8, ADAM19, ADAM9, ADAMTS9, ADD3, ADGRA3, ADGRG1, ADGRL3, ADH5, ADI1, AGA, AGO1, AGPAT4, AIRIM, AKAP8, AKAP8L, AKR1A1, AKTIP, ALDH18A1, ALDH1L1, ALDH9A1, ALDOC, ALMS1, AMZ2, ANAPC13, ANAPC15, ANGEL2, ANKFY1, ANKRD28, ANXA1, ANXA2, ANXA4, ANXA5, ANXA7, AP2B1, APLP2, APOBEC3C, APPBP2, ARF6, ARHGEF7, ARHGEF9, ARID1A, ARID4B, ARIH2, ARL2, ARL3, ARL4A, ARMC1, ARMC6, ARNT2, ARPC1A, ARPC1B, ARPC2, ARPC3, ARSJ, ASCC1, ASL, ASNSD1, ASRGL1, ASS1, ASTN1, ATAD2, ATF6, ATF7IP, ATG7, ATP13A3, ATP1A2, ATP1B2, ATP5F1C, ATP5IF1, ATP5MC1, ATP5ME, ATP5MG, ATP5MJ, ATP5PB, ATP5PD, ATP5PF, ATP5PO, ATP6V1A, ATP6V1B2, ATP6V1D, ATP6V1E1, ATRN, AURKAIP1, AURKB, B3GALNT1, BACH1, BACH2, BAZ2B, BBS10, BBS4, BCAS2, BCCIP, BCL10, BCL7B, BCOR, BET1, BEX1, BEX4, BIRC5, BLM, BLMH, BLOC1S1, BLZF1, BMS1, BPTF, BRD1, BRD3, BRINP3, BRWD1, BSDC1, BTBD3, BUB1, BUB3, BZW2, C14orf132, C1D, C1GALT1, C1S, C1orf216, C8orf33, CA12, CA2, CABIN1, CACYBP, CALCOCO1, CALD1, CALM1, CALM2, CALM3, CALR, CALU, CAMTA1, CAP1, CAPG, CAPN2, CAPRIN2, CAPZA1, CAPZA2, CAPZB, CASC3, CASK, CASP8, CASP8AP2, CAST, CAV1, CBLB, CBR4, CBX1, CCDC88A, CCL2, CCL5, CCN1, CCNB2, CCND2, CCNL2, CCT2, CD164, CD44, CD46, CD58, CD59, CD74, CDC42, CDC5L, CDC6, CDC7, CDH11, CDH2, CDH6, CDK5, CDK5RAP2, CDK6, CDKL3, CDO1, CDV3, CENPC, CENPF, CENPU, CEP135, CEP15, CEP170, CEP192, CEP57, CEP63, CEP68, CEPT1, CFAP20, CFDP1, CFI, CFLAR, CGRRF1, CHD4, CHD7, CHD9, CHI3L1, CHMP2B, CHMP4A, CHMP5, CHMP7, CHN1, CIRBP, CISD1, CKAP2, CKAP5, CLASP2, CLDN10, CLDND1, CLEC16A, CLIC1, CLSPN, CNIH3, CNOT6, CNR1, COG2, COIL, COL14A1, COL1A2, COL5A2, COLGALT1, COMMD8, COPB2, COPS4, COQ10B, COX4I1, COX5B, COX7A2, COX7A2L, COX7B, COXFA4, CPSF6, CPVL, CRB1, CRBN, CREB3, CREB3L2, CREB5, CRIPT, CRISPLD2, CRKL, CRMP1, CRTAP, CRYAB, CRYL1, CRYZL1, CS, CSDE1, CSNK1E, CSRP1, CST3, CTCF, CTSA, CTSB, CTSC, CTSD, CTSL, CTTN, CUEDC2, CXCL14, CZIB, DAG1, DBNDD2, DCBLD2, DCP2, DCTN3, DCTN6, DCUN1D1, DCX, DDX11, DDX46, DDX49, DDX50, DDX56, DENND2A, DERL2, DGCR2, DGKB, DGUOK, DHFR, DHRS7B, DHX30, DHX57, DHX9, DIABLO, DLC1, DLG2, DLG5, DLGAP1, DNAJA2, DNAJC8, DNM3, DOCK10, DPH5, DPP4, DPYD, DSCAM, DTL, DUSP11, DUSP3, DYNC1LI1, DYNLL1, DYNLT1, DYNLT3, DZIP3, EAPP, ECE1, ECHS1, EDC3, EGFR, EIF1B, EIF3A, EIF3G, EIF3K, EIF4A2, EIF4EBP2, EIF4G2, EIF4G3, EIF5, EIPR1, ELL2, ELMO1, ELOB, ELOVL2, ELP1, EMP1, EMSY, ENAH, ENPP2, EPS15, ERBB3, ERBIN, ERCC5, ERLIN1, ERO1A, ESF1, ETF1, ETV1, EWSR1, EXOC1, EXOSC10, EXOSC2, EXOSC9, F13A1, FAM110B, FANCI, FAS, FBXL5, FBXO11, FBXO21, FBXO3, FBXO7, FCGRT, FCHSD2, FECH, FEZ1, FGD2, FGF12, FGF5, FGF9, FIG4, FIS1, FKBP15, FN1, FNDC3B, FNTA, FPGT, FRMD4A, FTH1, FTO, FUBP1, FXR1, FXYD6, FYN, FZD3, GAB1, GABARAP, GABARAPL2, GABRB1, GALNT10, GAP43, GARRE1, GATM, GBA1, GBE1, GBP2, GCA, GCLM, GET1, GFPT2, GGCX, GHITM, GIT2, GJA1, GLB1, GLG1, GLRB, GLUD1, GM2A, GMPPA, GNAI1, GNAS, GNG7, GNPAT, GNS, GOLGA7, GOLM1, GOT1, GPATCH1, GPM6A, GPNMB, GPR17, GPRASP3, GPSM2, GPX1, GRB10, GRHPR, GRIA2, GRIA4, GRIK1, GRN, GSTA4, GSTM3, GSTO1, GTF2B, GTF2F1, GTF2H5, GTF3C5, GTPBP4, GUK1, GUSB, GYG1, H2AZ2, H4C3, H6PD, HAX1, HBEGF, HDAC2, HDDC2, HDLBP, HEATR6, HELZ, HEXA, HIGD1A, HIP1, HIPK2, HLA-DRA, HLTF, HMG20A, HMGB1, HMGB2, HMGB3, HMOX2, HNMT, HNRNPA1, HNRNPA2B1, HNRNPDL, HNRNPL, HNRNPR, HNRNPU, HRH1, HSF2, HSPA6, HTR3B, HUS1, HUWE1, ICAM1, ID2, IDE, IFI16, IFITM3, IFNGR1, IGFBP3, IL17RB, ILF3, IMPA1, ING4, INTS7, INTS9, IQGAP1, IRS2, ISCA1, ITGA5, ITGA7, ITGB1, ITGB1BP1, ITGB8, ITPR2, JAG1, JMJD1C, JPT1, KATNB1, KATNBL1, KBTBD4, KDELR2, KEAP1, KHDRBS3, KIAA0408, KIAA0586, KIDINS220, KIF13B, KIF15, KIF1A, KIF20A, KIF22, KIF2A, KIF3A, KIF4A, KIF5B, KIF5C, KIN, KLF12, KLHDC3, KMT2A, KMT5B, KPNA2, KRI1, LAMB1, LAMB2, LAMC1, LAMP2, LAMTOR5, LANCL1, LAPTM4B, LAX1, LBR, LCMT1, LCOR, LEPROTL1, LGALS1, LGALS3, LGALS3BP, LGALS8, LHFPL6, LIFR, LIG3, LIMA1, LIMS1, LIPA, LMAN1, LMO3, LNPEP, LPP, LRP1, LRP6, LRRFIP1, LSAMP, LSM14A, LSM7, LTA4H, LTAP1, LUC7L2, LUZP2, LYPLA1, LYRM1, M6PR, MAD2L1, MAD2L1BP, MAGEH1, MAGI1, MAN2B2, MANBA, MAP2, MAP3K1, MAP3K7CL, MAP4K5, MAPK10, MARCKS, MATR3, MCC, MCFD2, MCL1, MCM7, MCPH1, MDH1, MED1, MED12, MED13, MED13L, MED24, MED7, MEGF8, MEIS1, MEOX2, MFSD1, MGST3, MICAL3, MLC1, MLLT11, MMP16, MMP7, MOCS2, MPC2, MPDZ, MPHOSPH9, MR1, MRPL20, MRPL33, MRPL46, MRPL49, MRPL52, MRPL57, MRPS15, MRPS27, MRPS33, MSN, MTDH, MTF2, MTMR2, MTMR3, MTMR6, MTMR9, MTREX, MTX2, MVP, MYBPC1, MYD88, MYH10, MYH9, MYLK, MYO10, NAB1, NAGA, NAGK, NANS, NAP1L1, NASP, NCAM1, NCAPD2, NCOA3, NCOA4, NDP, NDRG1, NDRG2, NDUFA1, NDUFA2, NDUFA5, NDUFAB1, NDUFB1, NDUFB3, NDUFB5, NDUFB6, NDUFB8, NDUFC2, NDUFS3, NDUFS4, NECAP1, NECAP2, NEDD8, NEDD9, NES, NETO2, NF1, NF2, NFIB, NFIC, NFU1, NIBAN1, NID2, NIF3L1, NIPSNAP2, NIT1, NKIRAS2, NKTR, NLGN1, NLGN3, NOL11, NOL4L, NOLC1, NONO, NOVA1, NPTN, NQO1, NQO2, NR2C2, NRP1, NRP2, NRXN1, NSD2, NSF, NSL1, NUBP2, NUCB1, NUDT11, NUMB, NUP188, NUP42, NUP93, NXF1, OAT, OLA1, OPA1, OSBPL1A, OSBPL8, OSER1, P2RX7, P4HB, PA2G4, PAF1, PAFAH1B3, PAK2, PALLD, PAM, PAPSS1, PARP2, PARVA, PAX6, PBK, PBRM1, PCBP2, PCDH17, PCMT1, PCOLCE, PCSK5, PDCD10, PDCD11, PDCD6, PDE6D, PDGFA, PDGFRA, PDPN, PEA15, PEF1, PELI1, PELI2, PELO, PEPD, PEX11B, PEX19, PEX3, PFDN2, PFDN4, PFN2, PGAP1, PGPEP1, PHC1, PHF21A, PHIP, PHLDA1, PIGF, PIGT, PIK3R3, PIN4, PIP4K2B, PIPOX, PJA1, PLA1A, PLAAT4, PLCG1, PLEKHB1, PLOD1, PLOD2, PLOD3, PLP1, PLP2, PLS3, PNN, PODXL, POFUT1, POGK, POGZ, POLDIP3, POLQ, POLR2A, POLR2B, POLR2F, POLR2G, POLR2I, POLR3F, POM121, POMP, POP4, POP5, POSTN, POU2F1, POU3F2, PPCS, PPP1R15A, PPP2R2A, PPP2R3C, PPP2R5E, PPT1, PRDX3, PREPL, PRKACB, PRKAG2, PRMT3, PRNP, PROS1, PRPF31, PRPSAP2, PSAT1, PSIP1, PSMA2, PSMC6, PSMD10, PSMD7, PSME1, PTBP2, PTGES, PTK2, PTN, PTP4A1, PTP4A2, PTPN12, PTPN14, PTPN2, PTPRA, PTPRS, PTPRZ1, PTS, PTTG1, PUM2, PUS3, PYGL, QDPR, QKI, QRICH1, QRSL1, QTRT1, RAB11FIP1, RAB14, RAB22A, RAB33B, RAB4B, RABEP1, RABGAP1, RABGAP1L, RABIF, RACGAP1, RAD51C, RAF1, RAP1GDS1, RAP2B, RAPGEF2, RAPGEF4, RASSF8, RBBP6, RBM12, RBM34, RBM39, RBM5, RBM6, RBMX, RBPJ, RBX1, RCHY1, REEP5, RESF1, REV3L, REXO2, RFC4, RFX2, RFXANK, RGS2, RHEB, RHOT1, RIDA, RLIG1, RNASE1, RNASE4, RNF11, RNF13, RNF138, RNF14, RNF216, RNF38, RNF41, RNGTT, RNPS1, RO60, RPA2, RPL38, RPL4, RSF1, RTF1, RTN3, RUFY3, RWDD1, RYR3, S100A11, S100A13, S100B, SACM1L, SACS, SAFB, SALL1, SAMD4A, SAR1B, SARS2, SART3, SAT1, SC5D, SCD5, SCN1A, SCN2A, SCN3A, SCNM1, SCPEP1, SCRN1, SDCCAG8, SDHAF3, SDHC, SEC23IP, SEC24A, SEC24C, SEC31A, SEC61A1, SEC61G, SELENOP, SELENOW, SEMA5A, SEMA6A, SEMA6D, SENP7, SERPINA1, SERPINB8, SERPINE1, SERPING1, SERPINI1, SERTAD3, SET, SETBP1, SETD5, SEZ6L, SFPQ, SGPL1, SGTA, SH3BGRL3, SH3GLB1, SHC1, SHOC2, SINHCAF, SIPA1L1, SIRT2, SIRT5, SKIC8, SLC1A3, SLC20A1, SLC25A17, SLC25A36, SLC25A37, SLC26A2, SLC2A3, SLC31A2, SLC35B1, SLC35D1, SLC35F6, SLC38A1, SLC38A3, SLC38A6, SLC39A14, SLC39A6, SLC4A4, SLC5A3, SLC7A11, SLC7A6, SLC9A6, SLTM, SMAD1, SMARCA4, SMARCC1, SMARCC2, SMARCE1, SMC2, SMC3, SMC4, SMPD4, SNRPA1, SNRPF, SNTB2, SNX1, SNX11, SNX3, SOAT1, SOD2, SOS2, SOX11, SOX4, SOX5, SOX9, SP100, SPAG5, SPC25, SPCS1, SPDL1, SPEN, SPOCK3, SPP1, SPRY2, SPRY4, SQLE, SQSTM1, SRI, SRP9, SRPK1, SRPRA, SRPX2, SRRM2, SSRP1, ST3GAL1, STAMBP, STAU1, STAU2, STEAP3, STN1, STX6, STX8, STYXL1, SUCLG1, SUMO2, SUPV3L1, SUSD6, SYNE1, SYP, TAF2, TAGLN, TANC2, TAOK3, TARDBP, TBC1D8B, TBPL1, TCAF1, TCEAL1, TCERG1, TCF12, TCF4, TCIM, TCP1, TCTA, TEX10, TFPI, TGFB3, TGIF2, TGOLN2, THBS1, THBS2, THBS3, THNSL1, THOC1, THOC5, THSD7A, THYN1, TIAL1, TIMELESS, TIMM10, TIMM10B, TIMP1, TINF2, TM2D1, TM2D3, TM4SF1, TMBIM1, TMBIM4, TMCC1, TMED1, TMED9, TMEM131, TMEM131L, TMEM144, TMEM14A, TMEM14B, TMEM176B, TMEM43, TMEM45A, TMEM50B, TMEM59, TMEM97, TMEM9B, TMOD3, TNC, TNIK, TNKS, TNPO1, TNPO2, TNR, TNRC6B, TOMM20, TOP2A, TOPORS, TOR1A, TPD52L2, TPM3, TPM4, TPMT, TPP1, TPP2, TPT1, TPX2, TRAF6, TRAPPC2L, TREM1, TRIB2, TRIM21, TRIM33, TRIO, TRIP11, TRIP12, TRMT1, TRMT5, TRPM3, TRRAP, TSNAX, TSPYL4, TTC1, TTC3, TTC33, TTF1, TUB, TUBB3, TUG1, TULP4, TUT4, TUT7, TWF2, TXN, TXNDC9, UAP1, UBAP2, UBAP2L, UBB, UBE2E3, UBE2I, UBE2N, UBE4B, UBFD1, UBL5, UCHL1, UFC1, UGDH, UGT8, UNC45A, UNC50, UPP1, UQCC1, UQCRC2, UQCRQ, UROD, USB1, USP11, USP22, USP33, USP46, USP47, USP7, UTRN, VAMP5, VBP1, VCL, VCPIP1, VDAC3, VEZF1, VPS16, VPS26A, VPS45, WAC, WDCP, WDR6, WDR82, WWTR1, XPNPEP1, XPO7, XRCC1, XRCC2, XRCC5, YAF2, YBX1, YJU2B, YLPM1, YPEL5, YWHAE, YWHAQ, ZBTB38, ZC3HAV1, ZCCHC10, ZEB1, ZEB2, ZFAND1, ZFHX4, ZFP2, ZFP30, ZHX3, ZKSCAN1, ZMIZ1, ZMYM2, ZNF10, ZNF132, ZNF136, ZNF14, ZNF148, ZNF184, ZNF195, ZNF20, ZNF211, ZNF22, ZNF227, ZNF235, ZNF248, ZNF250, ZNF254, ZNF264, ZNF286A, ZNF292, ZNF302, ZNF34, ZNF343, ZNF37A, ZNF410, ZNF419, ZNF426, ZNF44, ZNF45, ZNF471, ZNF493, ZNF507, ZNF544, ZNF549, ZNF573, ZNF606, ZNF611, ZNF638, ZNF669, ZNF671, ZNF692, ZNF711, ZNF8, ZNF84, ZNHIT3, ZYX
